Paper: PMC10605418
Gene lists read by software from the paper's tables and supplementary files (Rummagene). Names were converted to human gene symbols, whatever the organism studied; row order is not kept.

Column: brainsci-13-01474.nxml--Gene
Caption: be related are HNRNPA2B1, SQSTM1, UBQLN2, and TREM2 [74], as can be seen in **Table 1**  Summary of mutations associated with FLTD-TDPC9ORF72GRNMAPTTBK1VCPCHMP2BSQSTM1TIA1
Genes (7): CHMP2B, GRN, MAPT, SQSTM1, TBK1, TIA1, VCP
